Gene lists read by software from the paper's tables and supplementary files (Rummagene). Names were converted to human gene symbols, whatever the organism studied; row order is not kept.

Genes (5): DKC1 NHP2 CTC1 WRAP53 TERT
Column: BLOODA_ADV-2024-014632-mmc1.pdf-2-RTEL1

Paper: PMC12243046
